Paper: PMC11458879
Source: Rummagene, which extracts columns of genes from supplementary tables. Genes are given as human symbols even where the study used another organism, and not in the table's order.

Column: JGH3-8-e70031.nxml-Table_2-Unnamed_0; JGH3-8-e70031.nxml-Table_3-Unnamed_0; JGH3-8-e70031.nxml-Table_4-Unnamed_0; JGH3-8-e70031.nxml-Table_5-Unnamed_0; JGH3-8-e70031.nxml-Table_6-Unnamed_0; and 1 more
Genes (6): SPINK1, CPA1, CTSG, GPRC6A, TEAD1, GGT1
